Gene lists read by software from the paper's tables and supplementary files (Rummagene). Names were converted to human gene symbols, whatever the organism studied; row order is not kept.

Genes (10): ABCA1 ANGPTL3 APOA1 APOB CETP CILP2 GCKR HLA-B TIMD4 TRIB1
Column: nihms524704.pdf-0-Locus

Paper: PMC3904346
